Paper: PMC8612570
Source: Rummagene, which extracts columns of genes from supplementary tables. Genes are given as human symbols even where the study used another organism, and not in the table's order.

Column: pntd.0009949.s001.xlsx-Sheet1-Gene_name
Caption: among the DEPs, those located on the plasma membrane were all upregulated after infection (**S1 Table**)  List of significantly regulated proteins in C. parvum-infected HCT-8 cells versus uninfected HCT-8 cells identified by LC-MS/MS analysis.(XLSX)  Click here for additional data file
Genes (119): ACOX1, AKR1B10, AKR1C1, AKR1C3, ALDH4A1, ASS1, ATP5PD, ATP5PF, ATP5PO, CADM4, CAT, CC2D1A, CCS, CD81, CHDH, CHORDC1, COX15, COX5A, CTSL, DAP3, DDT, DIDO1, DNAJB11, DSTN, ECI2, EEF1A2, EIF2AK2, EVPL, FHL2, FUBP1, FUBP3, GINS4, GLUL, GRHPR, GTPBP4, H1-0, H1-2, H1-5, HADHB, HCFC1, HEBP1, HELZ2, HGS, HLA-C, HNRNPA1, HSPE1, ICAM1, IFI35, IFIT5, IFITM3, ILK, ISG15, KHDRBS1, LAMB1, LAMC1, LAMP1, LAMTOR3, LAP3, LIMA1, LMNA, LRRC20, MARCKSL1, MCTS1, MIF, MRPL38, MUC13, NDUFB6, NFS1, NHERF1, NIPSNAP2, NMI, NOSIP, NUP43, OAS3, PARP14, PDHA1, PGAM1, PHPT1, PLSCR1, PNPT1, PRPF4, PRSS8, PSAP, PSMA1, PSMA7, PSMC5, PSMC6, PTBP1, RBMX, REEP6, RIDA, RNASEH2C, RNF213, RTCB, S100A10, SDHB, SEPTIN9, SERPINH1, SF3A2, SFPQ, SHMT2, SLC16A3, SLC26A6, SLC30A1, SLC35F2, SLC7A5, SLC9A1, SNRPD3, SOD2, SRSF1, SSRP1, STAT1, STAT2, STOM, SUPT16H, TAP1, TAP2, TPM3, TPM4
